Paper: PMC12093623
Gene lists read by software from the paper's tables and supplementary files (Rummagene). Names were converted to human gene symbols, whatever the organism studied; row order is not kept.

Column: 12967_2025_6615_MOESM5_ESM.xlsx-Sheet_1-ACTA1
Genes (531): ACKR1, ACKR2, ACLY, ACSL1, ACSL3, ADAMTSL4, AFP, AGTR1, AHCY, AHCYL1, AIRE, AKAP13, AKAP9, AKR1C1, ALAD, ALDOA, ALK, AMN, ANXA4, ANXA6, AP2S1, APIP, APOBEC3A, APOBEC3B, APOBEC3G, APOD, AREL1, ARG2, ARID1A, ARL6IP5, ARPC2, ARRB2, ATG2B, ATG9A, ATIC, ATP1A1, ATP1A3, ATP2A3, ATRX, ATXN2, AURKA, AURKC, AVEN, AXL, AZU1, BCL2A1, BCL2L10, BCL2L14, BCL6, BET1, BMP3, BMP4, BNIP3L, BPI, BSG, BUB1B, C1QBP, C4A, C5AR1, C7, CA1, CA9, CACNA1C, CACNA1D, CACNB2, CACYBP, CALB1, CAMKK2, CAMP, CAPN3, CARD8, CBLB, CCDC47, CCL18, CCL3, CCNB2, CCR1, CCR2, CCR3, CCR4, CCR7, CCT3, CCT5, CCT6A, CCT8, CD14, CD160, CD1A, CD1D, CD2, CD209, CD22, CD247, CD27, CD28, CD33, CD34, CD3E, CD68, CD80, CD83, CD86, CD99, CDC25A, CDC42EP1, CDCA3, CDK5RAP3, CDKN2B, CEACAM1, CEACAM6, CEBPD, CEBPZ, CENPA, CFP, CHAC1, CHCHD2, CHI3L1, CHL1, CHMP4A, CHRM3, CHRNE, CISD1, CKAP4, CLCN1, CLEC4A, CLEC5A, CLEC7A, CLPP, CMKLR1, CMTM6, CNR2, CNTN2, COASY, COL3A1, COL4A1, COL4A4, COPB1, COPS2, COX5A, COXFA4, CPEB1, CPS1, CPT1A, CREB3L1, CRHR2, CSE1L, CSF1R, CSNK2B, CSTB, CTAG2, CTLA4, CTSG, CTSL, CTSS, CUBN, CXCL1, CXCL10, CXCR2, CYBA, CYLD, CYP2A6, CYP3A4, DBH, DCLK1, DCT, DDR1, DDX1, DDX3Y, DEPDC1, DES, DHFR, DLAT, DPM1, DPP8, DUOX1, EBNA1BP2, ECI2, EDEM2, EEF1D, EIF2B3, EIF3B, EIF3C, EIF4E, ELANE, EMC10, EMC9, ENDOG, ENG, ENO1, EPHB2, ERBB3, ERCC2, ERH, ERLIN1, ESRRB, ETFA, ETV4, F2RL1, FADS1, FAF1, FANCI, FBL, FBLN1, FCAR, FCGR1A, FCGR3A, FCGR3B, FCGRT, FEN1, FGF5, FGF7, FGFR2, FIP1L1, FLOT1, FLT1, FLT3, FNBP1, FNDC4, FOLR1, FOXA1, FOXP3, FTH1, FXYD6, GABARAPL2, GADD45B, GAL, GAR1, GATA2, GHR, GLP1R, GLS2, GLUD2, GNA15, GNLY, GP1BA, GP2, GPI, GPX1, GPX2, GRAP2, GRB7, GSS, GUCY2C, GYPA, GYPE, GZMA, GZMB, HAX1, HBB, HBG1, HCK, HIC1, HIPK2, HK1, HKDC1, HMMR, HNRNPC, HNRNPF, HNRNPL, HPRT1, HPSE, HSD17B10, HSPE1, ICOS, IGF2R, IL13, IL18BP, IL24, IL32, IL33, IL5RA, ILKAP, IMMT, INHA, INPP5D, INSR, IRAK3, IRF2, IRS1, ITGA2, ITGA3, ITGA4, ITGAL, ITGAM, ITGAX, ITGB2, ITGB7, ITPK1, JUNB, KCNA2, KCNB1, KCNE1, KCNH1, KCNJ5, KCNJ8, KCNQ1, KDM5A, KIF1C, KIF20A, KIF23, KITLG, KLF6, KLHDC3, KRT1, KRT2, KRT4, LAMP1, LAMP3, LBP, LDHB, LEPR, LGALS3, LGALS4, LILRB1, LILRB2, LILRB4, LIN28A, LIPA, LMOD1, LPO, LSM2, LTA, LY96, MAGEA1, MAGEA3, MAGEA4, MAGEA6, MAGEB2, MAGEC1, MAN2B1, MANBA, MAP1B, MAVS, MAZ, MB, MBD2, MBP, MCFD2, MCOLN3, MDH1, MELK, MLANA, MLST8, MLXIPL, MMP14, MPP1, MPZ, MSR1, MTHFR, MTIF2, MTX2, MUC5B, MVP, MYBPC1, MYBPC3, MYD88, MYH7B, MYL12A, MYL6B, NACA, NAGA, NASP, NCAPG, NCF1, NCOR1, NDUFA13, NDUFS7, NDUFV1, NEDD4L, NES, NINJ1, NME1, NRG1, NTRK2, NTRK3, NUCB1, NUCB2, NUSAP1, OLFM4, OSGIN1, OTUD7B, P2RX5, PA2G4, PADI2, PAEP, PAICS, PARP4, PCCB, PCK2, PCMT1, PDCD1LG2, PDCD5, PDE1C, PDGFRA, PDHA1, PEPD, PF4, PGLYRP1, PGR, PIKFYVE, PIR, PIWIL2, PLIN1, PLK4, POLA2, POMC, POU5F1, PPIB, PPP1R8, PPP2R5C, PRC1, PRELP, PRIM1, PRMT5, PRPF31, PRPH2, PRPS1, PRSS1, PSEN1, PSMA1, PSMA4, PSMA5, PSMB1, PSMB8, PSMB9, PSMC3, PSMD13, PSMD2, PSMD3, PSMD8, PSME1, PTGER3, PTHLH, PTPN18, PTPRK, PTPRN, PTTG1, PYCARD, RAI14, RANBP1, RASGRF1, RBM26, RBPJ, RCVRN, REST, RGS19, RHD, RNASEH2A, RNF7, ROR2, RPA2, RPA3, RPL10, RPL13A, RPL22, RPL23A, RPL27A, RPL35, RPL39, RPL4, RPL7, RPL7A, RPL8, RPL9, RPS10, RPS12, RPS17, RPS18, RPS2, RPS6KA1, RRM2, RUVBL2, S100A12, S100A4, SAMHD1, SCN2A, SEC13, SEC61G, SELPLG, SERBP1, SIRPA, SIX1, SKAP2, SLC25A5, SLC2A3, SLC30A10, SLC4A1, SLC6A8, SLC9A3, SNAP23, SND1, SNRPE, SNRPF, SNRPG, SNTA1, SOX10, SPTB, SRPK1, SSB, SSBP1, STAT6, STEAP1, STOML2, SULT2B1, TACC1, TAOK3, TFAP2A, TGFB3, THY1, TIMELESS, TIMM50, TLE6, TLR5, TMED9, TMEM208, TNFRSF4, TNFRSF8, TNKS2, TOM1, TOMM20, TOR1AIP1, TPI1, TRAP1, TRDN, TRIM13, TRIP13, TUFM, UBE2L3, ULBP1, VAPA, WNK1
